Paper: PMC3650639
Source: Rummagene, which extracts columns of genes from supplementary tables. Genes are given as human symbols even where the study used another organism, and not in the table's order.

Column: v1.xml-Table_2-Symbol
Genes (12): CA7, TNFAIP2, CDKN1A, LMO2, ASB2, MESP1, TAP1, IGDCC4, ALDH3A1, GATM, SPOCK2, GABRA5
